Paper: PMC6887593
Gene lists read by software from the paper's tables and supplementary files (Rummagene). Names were converted to human gene symbols, whatever the organism studied; row order is not kept.

Column: MOL2-13-2604-s008.xlsx-Associated_processes-PI_subtype
Caption: Table S4 . Shows in silico predicted targets for subtype‐specific microRNAs within the associated gene set. Genes marked with a star are previous functionally validated according to MiRTargetBase (Chou et al., 2018)  Click here for additional data file
Genes (17): XPO1 LIG1 PBK SERPING1 TMPO KIF11 UNG SMC4 MEF2C TTK POLE TRAIP SORBS1 MCM3 TIMP3 CDC6 KIF22

Column: MOL2-13-2604-s008.xlsx-Associated_processes-TRU_subtype
Genes (22): EXO1 CDKN3 HMGB2 MELK CDH11 HLA-DRA UBE2T MAD2L1 PMP22 CXCR4 CDC45 CALD1 CD96 FBN1 DAB2 POLQ CADM1 CDK1 IKZF1 SGCD TOPBP1 RELN

Column: MOL2-13-2604-s008.xlsx-Associated_processes-PP_subtype
Genes (85): SLC6A8 KPNB1 AEBP1 KLHDC2 ANPEP DPP4 CALD1 COL15A1 RASGRP1 GUCY1A1 C3 PDE4DIP CADM1 LIG3 ISCU GEM LCP1 PMP22 NLRP3 INHBA ADAM12 FAP COL4A1 CSF1 ABCB1 SGCD WIPF1 VCAM1 COL3A1 PTGIS PTPRE KIF20B MRAS CACNA1H NRP1 RACGAP1 PRDM1 PLEK GLRX THBS2 RELN MEF2D VIM MEF2C IL6ST UCK2 PDE4B RGS1 FBN1 KLF6 THBS1 SORBS1 CDH11 CTSO TPM1 PTGER4 EPB41L3 JPT1 LRP1 CCN1 FYN MAD2L1 FST EZH2 CYBB DOCK2 CHEK1 LMNB2 ETS1 NID2 A2M EREG DCN CXCL12 ITGB1 ITGB3 ITGBL1 KIF11 COL1A1 FERMT2 VCAN TPM2 FN1 LCP2 PEG3
